Gene lists read by software from the paper's tables and supplementary files (Rummagene). Names were converted to human gene symbols, whatever the organism studied; row order is not kept.

Genes (94): ANPEP, BSG, BST1, CCR5, CCR7, CD14, CD180, CD19, CD2, CD200, CD24, CD27, CD274, CD28, CD34, CD38, CD4, CD40, CD40LG, CD44, CD47, CD48, CD53, CD55, CD69, CD70, CD80, CD81, CD83, CD86, CD9, CDH5, CR1, CSF2RB, CTLA4, DPP4, FAS, FCER2, FLT3, FUT4, GP5, ICAM1, ICAM2, ICOS, IFNGR1, IGLL1, IL10RA, IL12RB1, IL1R2, IL2RB, IL2RG, IL3RA, IL4R, IL5RA, IL6R, IL7R, ITGA2B, ITGA5, ITGAE, ITGAV, ITGB1, ITGB2, ITGB3, ITGB4, KIT, KLRD1, KLRG1, KLRK1, LAG3, MADCAM1, NT5E, PDCD1, PDCD1LG2, PECAM1, PTPRC, SDC1, SELE, SELL, SELPLG, SPN, TFRC, TLR4, TNFRSF13B, TNFRSF18, TNFRSF1A, TNFRSF1B, TNFRSF4, TNFRSF8, TNFRSF9, TNFSF10, TNFSF4, TNFSF8, VCAM1, VPREB1
Column: NIHMS792026-supplement-12.xlsx-Sheet1-Table_S4_Geometric_mean_values_of_fluorescence_obtained_in_cell_surface_marker_screen
Caption: of 176 unique cell surface antigens and detected 72 of these in E0771 cells (**Supplementary Table S4**)

Paper: PMC5215748
